Paper: PMC6815957 (part 2 of 6)
Source: Rummagene, which extracts columns of genes from supplementary tables. Genes are given as human symbols even where the study used another organism, and not in the table's order.

Column: thnov09p6856s2.xlsx-Table_S11-Unnamed_56
Caption: Supplementary tables  Click here for additional data file
Genes (1019): A4GNT AADAC AADACL2 ABCC5 ABCF3 ABHD10 ABHD14A ABHD14A-ACY1 ABHD14B ABHD5 ABHD6 ABI3BP ABTB1 ACAA1 ACAD11 ACAD9 ACAP2 ACOX2 ACP3 ACTL6A ACTR8 ACTRT3 ACVR2B ACY1 ADAMTS9 ADCY5 ADGRG7 ADIPOQ ADPRH AGTR1 AHSG ALAS1 ALCAM ALDH1L1 ALG1L2 ALG3 ALS2CL AMIGO3 AMOTL2 AMT ANAPC13 ANKRD28 ANKUB1 ANO10 AP2M1 APEH APOD APPL1 ARF4 ARGFX ARHGAP31 ARHGEF26 ARHGEF3 ARIH2 ARL13B ARL14 ARL6 ARL6IP5 ARL8B ARMC8 ARPC4 ARPC4-TTLL3 ARPP21 ASB14 ASTE1 ATG3 ATG7 ATP11B ATP13A3 ATP13A4 ATP13A5 ATP1B3 ATP2B2 ATP2C1 ATP6V1A ATR ATRIP ATXN7 AZI2 B3GALNT1 B3GNT5 B4GALT4 BAP1 BBX BCHE BCL6 BDH1 BFSP2 BHLHE40 BOC BRK1 BRPF1 BSN BTD BTLA C3orf18 C3orf22 C3orf38 C3orf49 C3orf52 C3orf62 C3orf70 C3orf80 CACNA1D CACNA2D2 CACNA2D3 CADM2 CADPS CAMK1 CAMK2N2 CAMKV CAMP CAND2 CAPN7 CASR CAV3 CBLB CCDC12 CCDC13 CCDC14 CCDC174 CCDC191 CCDC39 CCDC50 CCDC51 CCDC54 CCDC66 CCDC71 CCDC80 CCK CCNL1 CCR1 CCR2 CCR3 CCR4 CCR5 CCR8 CCR9 CCRL2 CD200 CD200R1 CD200R1L CD47 CD80 CD86 CD96 CDC25A CDCP1 CDHR4 CDV3 CELSR3 CEP15 CEP19 CEP63 CEP70 CEP97 CFAP100 CFAP20DC CFAP44 CFAP91 CFAP92 CGGBP1 CHCHD4 CHCHD6 CHDH CHL1 CHMP2B CHRD CHST13 CHST2 CIDEC CIP2A CISH CLASP2 CLCN2 CLDN1 CLDN11 CLDN16 CLDN18 CLDND1 CLEC3B CLRN1 CLSTN2 CMC1 CMSS1 CMTM6 CMTM7 CMTM8 CNBP CNOT10 CNTN3 CNTN4 CNTN6 COL6A5 COL6A6 COL7A1 COL8A1 COLQ COMMD2 COPB2 COPG1 COX17 CP CPA3 CPB1 CPN2 CPNE4 CPNE9 CPOX CRBN CRELD1 CRIPTO CRTAP CRYGS CSPG5 CSRNP1 CSTA CTDSPL CTNNB1 CX3CR1 CXCR6 CYB561D2 CYP8B1 DAG1 DALRD3 DAZL DBR1 DCAF1 DCBLD2 DCLK3 DCP1A DCUN1D1 DENND6A DGKG DHFR2 DHX30 DHX36 DIPK2A DLEC1 DLG1 DNAH1 DNAH12 DNAJB11 DNAJB8 DNAJC13 DNAJC19 DNASE1L3 DOCK3 DPH3 DPPA2 DPPA4 DRC9 DRD3 DTX3L DUSP7 DVL3 DYNC1LI1 DYNLT2B DZIP1L DZIP3 EAF1 EAF2 EBLN2 ECE2 ECT2 EDEM1 EEFSEC EFCAB12 EFCC1 EFHB EHHADH EIF1B EIF2A EIF2B5 EIF4A2 EIF4E3 EIF4G1 EIF5A2 ELP6 EMC3 ENTPD3 EOGT EOMES EPHA3 EPHA6 EPHB1 EPHB3 EPM2AIP1 ERC2 ERICH6 ESYT3 ETV5 EXOG EXOSC7 FAIM FAM107A FAM131A FAM162A FAM194C FAM3D FAM43A FANCD2 FANCD2OS FBLN2 FBXL2 FBXO40 FBXO45 FBXW12 FETUB FEZF2 FGD5 FGF12 FHIT FILIP1L FLNB FNDC3B FOXL2 FOXL2NB FOXP1 FRG2C FRMD4B FSTL1 FXR1 FYCO1 FYTTD1 GABRR3 GADL1 GALNT15 GAP43 GASK1A GATA2 GBE1 GCSAM GFM1 GHRL GHSR GK5 GLB1 GLT8D1 GLYCTK GMNC GMPPB GMPS GNAI2 GNAT1 GNB4 GNL3 GOLGA4 GOLGB1 GOLIM4 GORASP1 GP5 GP9 GPD1L GPR149 GPR15 GPR156 GPR160 GPR171 GPR27 GPR62 GPR87 GPX1 GRAMD1C GRIP2 GRK7 GRM2 GRM7 GSK3B GTF2E1 GTPBP8 GUCA1C GXYLT2 GYG1 H1-10 H1-8 HACD2 HACL1 HCLS1 HDAC11 HEG1 HEMK1 HES1 HESX1 HGD HHATL HHLA2 HIGD1A HLTF HMCES HPS3 HRG HRH1 HSPBAP1 HTR1F HTR3C HTR3D HTR3E HYAL1 HYAL2 HYAL3 IFRD2 IFT122 IFT57 IFT80 IGF2BP2 IGSF10 IGSF11 IHO1 IL12A IL17RB IL17RC IL17RD IL17RE IL1RAP IL20RB IL5RA ILDR1 IMPDH2 IMPG2 INKA1 IP6K1 IP6K2 IQCB1 IQCF1 IQCF2 IQCF3 IQCF5 IQCF6 IQCJ IQCJ-SCHIP1 IQSEC1 IRAK2 ISY1 ISY1-RAB43 ITGA9 ITGB5 ITIH1 ITIH3 ITIH4 ITPR1 JAGN1 KALRN KAT2B KBTBD12 KBTBD8 KCNAB1 KCNH8 KCNMB2 KCNMB3 KCTD6 KIAA1143 KIF15 KIF9 KLF15 KLHDC8B KLHL18 KLHL24 KLHL40 KLHL6 KNG1 KPNA1 KPNA4 KRABD1 KY LAMB2 LAMP3 LARS2 LEKR1 LHFPL4 LIMD1 LIPH LMCD1 LMLN LMOD3 LNP1 LPP LRCH3 LRIG1 LRRC15 LRRC2 LRRC31 LRRC34 LRRC3B LRRC58 LRRFIP2 LRRIQ4 LRRN1 LRTM1 LSAMP LSG1 LSM3 LSMEM2 LTF LXN LYZL4 LZTFL1 MAGEF1 MAGI1 MANF MAP3K13 MAP4 MAP6D1 MAPKAPK3 MASP1 MB21D2 MBD4 MBNL1 MCCC1 MCF2L2 MCM2 MECOM MED12L MELTF METTL6 MFN1 MFSD1 MGLL MISO1 MITF MIX23 MKRN2 MLF1 MLH1 MME MOBP MON1A MORC1 MRAS MRPL3 MRPL47 MRPS22 MRPS25 MSL2 MST1 MST1R MTMR14 MUC13 MUC20 MUC4 MUSTN1 MYD88 MYH15 MYL3 MYLK MYNN MYRIP NAA50 NAALADL2 NBEAL2 NCBP2 NCEH1 NCK1 NCKIPSD NDUFAF3 NDUFB4 NDUFB5 NECTIN3 NEK10 NEK11 NEK4 NFKBIZ NGLY1 NICN1 NISCH NIT2 NKIRAS1 NKTR NLGN1 NMD3 NME6 NME9 NMNAT3 NPHP3 NPRL2 NR1D2 NR1I2 NR2C2 NRROS NSUN3 NT5DC2 NUDT16 NUP210 NXPE3 OGG1 OPA1 OR5AC2 OR5H1 OR5H14 OR5H15 OR5H2 OR5H6 OR5K1 OR5K2 OR5K3 OR5K4 OSBPL10 OSBPL11 OSTN OTOL1 OXNAD1 OXSM OXSR1 OXTR P2RY1 P2RY12 P2RY13 P2RY14 P3H2 P4HTM PAK2 PAQR9 PARL PARP14 PARP15 PARP3 PARP9 PBRM1 PCBP4 PCCB PCNP PCOLCE2 PCYT1A PDCD10 PDCD6IP PDE12 PDHB PDIA5 PDZRN3 PEX5L PFKFB4 PFN2 PHC3 PHF7 PHLDB2 PIGX PIGZ PIK3CA PIK3CB PIK3R4 PLA1A PLAAT1 PLCD1 PLCH1 PLCL2 PLCXD2 PLD1 PLOD2 PLS1 PLSCR1 PLSCR2 PLSCR4 PLSCR5 PLXNA1 PLXNB1 PLXND1 POC1A PODXL2 POGLUT1 POLQ POLR2H POMGNT2 POPDC2 POU1F1 PP2D1 PPARG PPM1L PPM1M PPP1R2 PPP2R3A PPP4R2 PRICKLE2 PRKAR2A PRKCD PRKCI PROK2 PROS1 PRR23A PRR23B PRR23C PRRT3 PRSS50 PSMD2 PSMD6 PTH1R PTPN23 PTPRG PTX3 PXK PXYLP1 PYDC2 QRICH1 QTRT2 RAB43 RAB5A RAB6B RAB7A RABL3 RAD18 RAD54L2 RAF1 RAP2B RARB RARRES1 RASA2 RASSF1 RBM15B RBM5 RBM6 RBMS3 RBP1 RBP2 RBSN RETNLB RFC4 RFT1 RFTN1 RHO RHOA RIOX2 RMP64 RNF123 RNF13 RNF168 RNF7 ROBO1 ROBO2 ROPN1 ROPN1B RPL14 RPL15 RPL22L1 RPL24 RPL29 RPL32 RPL35A RPL39L RPN1 RPP14 RPSA RPUSD3 RRP9 RSRC1 RTP1 RTP2 RTP3 RTP4 RUBCN RUVBL1 RYBP RYK SACM1L SAMD7 SATB1 SCAP SCHIP1 SCN10A SCN11A SCN5A SEC13 SEC22A SEC22C SEC61A1 SEC62 SELENOK SELENOT SEMA3B SEMA3F SEMA3G SEMA5B SENP2 SENP5 SENP7 SERP1 SERPINI1 SERPINI2 SETD2 SETD5 SETMAR SFMBT1 SGO1 SH3BP5 SHISA5 SHOX2 SHQ1 SI SIAH2 SIDT1 SKIL SLC12A8 SLC15A2 SLC22A13 SLC22A14 SLC25A20 SLC25A26 SLC25A36 SLC25A38 SLC26A6 SLC2A2 SLC33A1 SLC35A5 SLC35G2 SLC38A3 SLC41A3 SLC49A4 SLC4A7 SLC51A SLC6A1 SLC6A11 SLC6A20 SLC6A6 SLC7A14 SLC9A9 SLC9C1 SLCO2A1 SLITRK3 SLMAP SMARCC1 SMC4 SMCO1 SNRK SNTN SNX4 SOX14 SOX2 SPATA12 SPATA16 SPCS1 SPICE1 SPINK8 SPSB4 SPTSSB SRGAP3 SRPRB SS18L2 SSR3 SST SSUH2 ST3GAL6 ST6GAL1 STAB1 STAC STAG1 STIMATE STIMATE-MUSTN1 STT3B STX19 STXBP5L SUCLG2 SUCNR1 SUMF1 SUSD5 SYN2 SYNPR TADA3 TAFA1 TAFA4 TAGLN3 TAMM41 TASOR TATDN2 TBC1D23 TBC1D5 TBCCD1 TBL1XR1 TCAIM TCTA TEX264 TEX55 TF TFDP2 TFG TFRC TGFBR2 TGM4 THOC7 THPO THRB THUMPD3 TIGIT TIMMDC1 TIMP4 TIPARP TKT TLR9 TM4SF1 TM4SF18 TM4SF19 TM4SF4 TMA7 TMCC1 TMEM108 TMEM115 TMEM158 TMEM207 TMEM212 TMEM39A TMEM40 TMEM41A TMEM42 TMEM43 TMEM44 TMEM45A TMEM89 TMF1 TMIE TMPPE TMPRSS7 TNFSF10 TNIK TNK2 TNNC1 TOMM70 TOP2B TOPAZ1 TOPBP1 TP63 TPRA1 TPRG1 TRA2B TRAIP TRAK1 TRANK1 TRAT1 TREX1 TRH TRIM42 TRIM59 TRIM71 TRMT10C TRNT1 TRPC1 TSC22D2 TSEN2 TTC14 TTC21A TTLL3 TUSC2 TWF2 TXNRD3 U2SURP UBA3 UBA5 UBA7 UBE2E1 UBE2E2 UBP1 UBXN7 UCN2 ULK4 UMPS UPK1B UQCC5 UQCRC1 UROC1 USF3 USP13 USP19 USP4 UTS2B VEPH1 VGLL3 VGLL4 VHL VILL VIPR1 VPS8 VWA5B2 WDR48 WDR49 WDR53 WDR5B WDR6 WDR82 WNT5A WNT7A WWTR1 XCR1 XIRP1 XPC XRN1 XXYLT1 XYLB YEATS2 ZBBX ZBED2 ZBTB11 ZBTB20 ZBTB38 ZBTB47 ZCWPW2 ZDHHC19 ZDHHC23 ZDHHC3 ZIC1 ZIC4 ZKSCAN7 ZMAT3 ZMYND10 ZNF148 ZNF197 ZNF35 ZNF385D ZNF445 ZNF501 ZNF502 ZNF589 ZNF619 ZNF620 ZNF621 ZNF639 ZNF654 ZNF660 ZNF662 ZNF717 ZNF80 ZNF860 ZPLD1 ZXDC

Column: thnov09p6856s2.xlsx-Table_S11-Unnamed_57; thnov09p6856s2.xlsx-Table_S14-Unnamed_229
Caption: Supplementary tables  Click here for additional data file
Genes (646): AARD ABRA ADAM18 ADAM2 ADAM28 ADAM32 ADAM7 ADAM9 ADAMDEC1 ADCK5 ADCY8 ADGRA2 ADGRB1 ADHFE1 ADRA1A ADRB3 AGO2 AGPAT5 ALKAL1 ANGPT1 ANGPT2 ANK1 ANKRD46 ANXA13 AP3M2 ARC ARFGEF1 ARHGAP39 ARHGEF10 ARMC1 ASAH1 ASAP1 ASH2L ASPH ATAD2 ATP6V0D2 ATP6V1B2 ATP6V1C1 ATP6V1H AZIN1 BAALC BAG4 BHLHE22 BIN3 BLK BMP1 BNIP3L BOP1 BPNT2 BRF2 C8orf33 C8orf34 C8orf44-SGK3 C8orf48 C8orf58 C8orf74 C8orf76 C8orf82 CA1 CA13 CA2 CA3 CA8 CALB1 CATSPERQ CCAR2 CCDC166 CCDC25 CCN4 CCNE2 CDCA2 CDH17 CEBPD CFAP418 CHCHD7 CHD7 CHMP4C CHMP7 CHRAC1 CHRNA2 CHRNA6 CHRNB3 CIBAR1 CLDN23 CLN8 CLU CLVS1 CLXN CNBD1 CNGB3 CNOT7 COL14A1 COL22A1 COLEC10 COMMD5 COPS5 COX6C CPA6 CPNE3 CPQ CPSF1 CRH CRISPLD1 CSGALNACT1 CSMD1 CSMD3 CSPP1 CTHRC1 CTSB CYC1 CYP11B1 CYP11B2 CYP7A1 CYP7B1 CYRIB DCAF13 DCAF4L2 DCSTAMP DCTN6 DDHD2 DECR1 DEFA1 DEFA1B DEFA3 DEFA4 DEFA5 DEFA6 DEFB1 DEFB103A DEFB103B DEFB104A DEFB104B DEFB105A DEFB105B DEFB106A DEFB106B DEFB107A DEFB107B DEFB109B DEFB130A DEFB134 DEFB135 DEFB136 DEFB4A DEFB4B DENND3 DEPTOR DERL1 DGAT1 DKK4 DLC1 DLGAP2 DMTN DNAAF11 DNAJC5B DOCK5 DOK2 DPY19L4 DPYS DPYSL2 DSCC1 DUSP26 DUSP4 E2F5 EBAG9 EBF2 EEF1D EFR3A EGR3 EIF3E EIF3H EIF4EBP1 ELOC ELP3 EMC2 ENPP2 ENTPD4 ENY2 EPHX2 EPPK1 ERI1 ERICH1 ERICH5 ERLIN2 ESCO2 ESRP1 EXOSC4 EXT1 EXTL3 EYA1 FABP12 FABP4 FABP5 FABP9 FAM110B FAM135B FAM167A FAM86B1 FAM86B2 FAM90A10 FAM90A14 FAM90A18 FAM90A19 FAM90A7 FAM90A8 FAM90A9 FAM91A1 FBXL6 FBXO16 FBXO25 FBXO32 FBXO43 FDFT1 FER1L6 FGF17 FGF20 FGFR1 FGL1 FHIP2B FNTA FOXH1 FSBP FZD3 FZD6 GATA4 GDAP1 GDF6 GEM GFRA2 GFUS GGH GINS4 GLI4 GML GNRH1 GOLGA7 GOT1L1 GPAA1 GPAT4 GPIHBP1 GPR20 GPT GRHL2 GRINA GSDMC GSDMD GSR GTF2E2 HAS2 HEY1 HGH1 HGSNAT HHLA1 HMBOX1 HNF4G HOOK3 HR HSF1 HTRA4 IDO1 IDO2 IKBKB IL7 IMPA1 INTS10 INTS8 INTS9 JPH1 JRK KAT6A KBTBD11 KCNB2 KCNK9 KCNQ3 KCNS2 KCNU1 KCNV1 KCTD9 KHDRBS3 KIF13B KIFC2 KLF10 KLHL38 LACTB2 LAPTM4B LEPROTL1 LETM2 LGI3 LONRF1 LOXL2 LPL LRATD2 LRP12 LRRC14 LRRC24 LRRC69 LRRCC1 LSM1 LY6D LY6E LY6H LY6K LY96 LYN LYNX1 LYPD2 LYPLA1 LZTS1 MAF1 MAFA MAK16 MAL2 MAPK15 MATN2 MBOAT4 MCM4 MCMDC2 MCPH1 MED30 MFHAS1 MICU3 MMP16 MOS MROH1 MROH6 MRPL13 MRPL15 MRPS28 MSC MSR1 MSRA MTBP MTDH MTERF3 MTFR1 MTMR7 MTMR9 MTSS1 MTUS1 MYBL1 MYC MYOM2 NAPRT NAT1 NAT2 NBN NCALD NCOA2 NDRG1 NDUFAF6 NDUFB9 NECAB1 NEFL NEFM NEIL2 NIPAL2 NKAIN3 NKX2-6 NKX3-1 NKX6-3 NPBWR1 NPM2 NRBP2 NRG1 NSD3 NSMAF NSMCE2 NTAQ1 NUDCD1 NUDT18 NUGGC OC90 ODF1 OPLAH OPRK1 OR4F21 OSGIN2 OSR2 OTUD6B OXR1 PABPC1 PAG1 PARP10 PBK PCM1 PCMTD1 PDE7A PDGFRL PDLIM2 PDP1 PEBP4 PENK PEX2 PHF20L1 PHYHIP PI15 PINX1 PIP4P2 PIWIL2 PKHD1L1 PKIA PLAG1 PLAT PLEC PLEKHA2 PLEKHF2 PLPBP PLPP5 PMP2 PNMA2 PNOC POFUT3 POLB POLR2K POLR3D POMK POP1 POTEA POU5F1B PPDPFL PPP1R16A PPP1R3B PPP1R42 PPP2CB PPP2R2A PPP3CC PRAG1 PRDM14 PREX2 PRKDC PRSS55 PSCA PSD3 PSKH2 PTDSS1 PTK2 PTK2B PTP4A3 PUF60 PURG PXDNL PYCR3 R3HCC1 RAB11FIP1 RAB2A RAD21 RAD54B RALYL RB1CC1 RBIS RBM12B RBPMS RDH10 RECQL4 REEP4 RGS20 RGS22 RHOBTB2 RHPN1 RIDA RIMS2 RIPK2 RMDN1 RNF122 RNF139 RNF170 RNF19A RP1 RP1L1 RPL30 RPL7 RPL8 RPS20 RRM2B RRS1 RSPO2 RUNX1T1 SACK1A SACK1H SAMD12 SARAF SBSPON SCARA3 SCARA5 SCRIB SCRT1 SCX SDC2 SDCBP SDR16C5 SFRP1 SFTPC SGCZ SGK3 SH2D4A SHARPIN SLA SLC10A5 SLC18A1 SLC20A2 SLC25A32 SLC25A37 SLC26A7 SLC30A8 SLC33A2 SLC35G5 SLC39A14 SLC39A4 SLC45A4 SLC52A2 SLC7A13 SLC7A2 SLCO5A1 SLURP1 SMIM19 SNAI2 SNTB1 SNTG1 SNX16 SNX31 SORBS3 SOX17 SOX7 SPAG1 SPAG11A SPAG11B SPATC1 SPIDR SQLE ST18 ST3GAL1 STAR STAU2 STC1 STK3 STMN2 STMN4 SULF1 SYBU TACC1 TAF2 TATDN1 TBC1D31 TCEA1 TCF24 TCIM TDRP TERF1 TEX15 TG TGS1 THAP1 THEM6 TIGD5 TM2D2 TMEM64 TMEM65 TMEM67 TMEM68 TMEM70 TMEM71 TMEM74 TNFRSF10A TNFRSF10B TNFRSF10C TNFRSF10D TNFRSF11B TNKS TONSL TOP1MT TOX TP53INP1 TPD52 TRAM1 TRAPPC9 TRHR TRIB1 TRIM35 TRIM55 TRIQK TRMT9B TRPA1 TRPS1 TSNARE1 TSPYL5 TTI2 TTPA TUSC3 TYW2 UBE2V2 UBE2W UBR5 UBXN2B UBXN8 UNC5D UQCRB USP17L2 UTP23 VCPIP1 VDAC3 VIRMA VPS13B VPS28 VPS37A VXN WASHC5 WDR97 WRN WWP1 XKR4 XKR5 XKR6 XKR9 XPO7 YTHDF3 YWHAZ ZBTB10 ZC2HC1A ZC3H3 ZDHHC2 ZFAND1 ZFAT ZFHX4 ZFP41 ZFPM2 ZFTRAF1 ZHX1 ZHX2 ZMAT4 ZNF16 ZNF250 ZNF251 ZNF34 ZNF395 ZNF517 ZNF572 ZNF596 ZNF623 ZNF696 ZNF7 ZNF703 ZNF704 ZNF705D ZNF705G ZNF706 ZNF707

Column: thnov09p6856s2.xlsx-Table_S11-Unnamed_58
Caption: Supplementary tables  Click here for additional data file
Genes (1348): A1BG ABCA7 ABHD17A ABHD8 ACER1 ACP4 ACP5 ACP7 ACSBG2 ACTL9 ACTMAP ACTN4 ADAMTS10 ADAMTSL5 ADAT3 ADGRE1 ADGRE2 ADGRE3 ADGRL1 ADM5 AKAP8 AKAP8L AKT1S1 AKT2 ALDH16A1 ALKBH6 ALKBH7 AMH ANGPTL4 ANGPTL6 ANGPTL8 ANKLE1 ANKRD24 ANKRD27 ANO8 AP1M1 AP1M2 AP2A1 AP2S1 AP3D1 APBA3 APC2 APLP1 APOC1 APOC2 APOC4 APOE ARHGAP33 ARHGAP35 ARHGAP45 ARHGEF1 ARHGEF18 ARID3A ARMC6 ARRDC2 ARRDC5 ASF1B ASPDH ATCAY ATF5 ATG4D ATP13A1 ATP1A3 ATP4A ATP5F1D ATP8B3 AURKC AXL AZU1 B3GNT3 B3GNT8 B9D2 BABAM1 BAX BBC3 BCAM BCAT2 BCKDHA BCL2L12 BCL3 BEST2 BICRA BLOC1S3 BLVRB BORCS8 BORCS8-MEF2B BRD4 BRME1 BRSK1 BSG BSPH1 BST2 BTBD2 C19orf12 C19orf18 C19orf25 C19orf33 C19orf38 C19orf44 C19orf47 C19orf53 C19orf73 C19orf81 C2CD4C C3 C5AR1 C5AR2 CA11 CABP5 CACNA1A CACNG6 CACNG7 CACNG8 CACTIN CADM4 CALM3 CALR CALR3 CAMSAP3 CAPN12 CAPNS1 CAPS CARD8 CARM1 CASP14 CATSPERD CATSPERG CBARP CBLC CC2D1A CCDC106 CCDC124 CCDC159 CCDC61 CCDC8 CCDC9 CCDC97 CCL25 CCNE1 CCNP CD177 CD209 CD22 CD320 CD33 CD37 CD70 CD79A CDC34 CDC37 CDC42EP5 CDKN2D CEACAM1 CEACAM16 CEACAM18 CEACAM19 CEACAM20 CEACAM21 CEACAM3 CEACAM4 CEACAM5 CEACAM6 CEACAM7 CEACAM8 CEBPA CEBPG CELF5 CEP89 CERS1 CERS4 CFD CGB1 CGB2 CGB5 CGB7 CGB8 CHAF1A CHERP CHMP2A CHST8 CIB3 CIC CILP2 CIMAP1D CIRBP CKM CLASRP CLC CLDND2 CLEC11A CLEC17A CLEC4G CLEC4M CLIP3 CLPP CLPTM1 CNFN CNN1 CNN2 CNOT3 COL5A3 COLGALT1 COMP COPE COQ8B COX6B1 COX6B2 COX7A1 CPAMD8 CPT1C CRB3 CREB3L3 CRLF1 CRTC1 CRX CSNK1G2 CTU1 CTXN1 CXCL17 CYP2A13 CYP2A6 CYP2A7 CYP2B6 CYP2F1 CYP2S1 CYP4F11 CYP4F12 CYP4F2 CYP4F22 CYP4F3 CYP4F8 CYTH2 DACT3 DAND5 DAPK3 DAZAP1 DBP DCAF15 DDA1 DDX39A DDX49 DEDD2 DENND1C DHDH DHPS DHX34 DIRAS1 DKKL1 DLL3 DMAC2 DMKN DMPK DMRTC2 DMWD DNAAF3 DNAJB1 DNASE2 DNM2 DNMT1 DOCK6 DOHH DOT1L DPF1 DPP9 DPRX DPY19L3 DUS3L DUXA DYRK1B EBI3 ECH1 ECSIT EEF2 EFNA2 EGLN2 EHD2 EID2 EID2B EIF3G EIF3K ELANE ELAVL1 ELAVL3 ELL ELOF1 ELSPBP1 EMC10 EML2 EMP3 EPHX3 EPN1 EPOR EPS15L1 EPS8L1 ERCC1 ERCC2 ERF ERICH4 ERVV-1 ERVV-2 ETFB ETHE1 ETV2 EVI5L EXOC3L2 EXOSC5 F2RL3 FAAP24 FAM174C FAM187B FAM32A FARSA FBL FBN3 FBXL12 FBXO17 FBXO27 FBXO46 FBXW9 FCAR FCER2 FCGBP FCGRT FCHO1 FDX2 FEM1A FFAR1 FFAR2 FFAR3 FGF21 FGF22 FIZ1 FKBP8 FKRP FLT3LG FOSB FOXA3 FPR1 FPR2 FPR3 FSD1 FSTL3 FTL FUT1 FUT2 FUT3 FUT5 FUT6 FUZ FXYD1 FXYD3 FXYD5 FXYD7 FZR1 GADD45B GADD45GIP1 GALP GAMT GAPDHS GARIN5A GARIN5B GARRE1 GATAD2A GCDH GDF1 GDF15 GEMIN7 GET3 GGN GIPC1 GIPC3 GIPR GMFG GMIP GNA11 GNA15 GNG7 GNG8 GP6 GPATCH1 GPI GPR108 GPR32 GPR4 GPX4 GRAMD1A GRIK5 GRIN2D GRIN3B GRWD1 GSK3A GTF2F1 GTPBP3 GYS1 GZMM HACL2 HAMP HAPLN4 HAS1 HAUS5 HAUS8 HCN2 HCST HDGFL2 HIF3A HIPK4 HMG20B HNRNPL HNRNPM HNRNPUL1 HOMER3 HOOK2 HPN HRC HSD11B1L HSD17B14 HSH2D HSPB6 HSPBP1 ICAM1 ICAM3 ICAM4 ICAM5 IER2 IFI30 IFNL1 IFNL2 IFNL3 IGFL1 IGFL2 IGFL3 IGFL4 IGFLR1 IGLON5 IGSF23 IL11 IL12RB1 IL27RA IL4I1 ILF3 INAFM1 INSL3 INSR IQCN IRF2BP1 IRF3 IRGC IRGQ ISOC2 ISYNA1 ITPKC IZUMO1 IZUMO2 IZUMO4 JAK3 JOSD2 JSRP1 JUNB JUND KANK2 KANK3 KASH5 KCNA7 KCNC3 KCNJ14 KCNK6 KCNN1 KCNN4 KCTD15 KDELR1 KDM4B KEAP1 KHSRP KIR2DL1 KIR2DL3 KIR2DL4 KIR2DS4 KIR3DL1 KIR3DL2 KIR3DL3 KIRREL2 KISS1R KLC3 KLF1 KLF16 KLF2 KLHL26 KLK1 KLK10 KLK11 KLK12 KLK13 KLK14 KLK15 KLK2 KLK3 KLK4 KLK5 KLK6 KLK7 KLK8 KLK9 KMT5C KPTN KRI1 KRTDAP KXD1 LAIR1 LAIR2 LDLR LENG1 LENG8 LENG9 LEUTX LGALS13 LGALS14 LGALS16 LGALS4 LGALS7 LGALS7B LGI4 LHB LIG1 LILRA1 LILRA2 LILRA3 LILRA4 LILRA5 LILRA6 LILRB1 LILRB2 LILRB3 LILRB4 LILRB5 LIM2 LIN37 LIN7B LINGO3 LIPE LMNB2 LMTK3 LONP1 LPAR2 LRFN1 LRFN3 LRG1 LRP3 LRRC25 LRRC4B LRRC8E LSM14A LSM4 LSM7 LSR LTBP4 LYL1 LYPD3 LYPD4 LYPD5 MADCAM1 MAG MAMSTR MAN2B1 MAP1S MAP2K2 MAP2K7 MAP3K10 MAP4K1 MARK4 MAST1 MAST3 MATK MAU2 MBD3 MBD3L1 MBD3L2 MBD3L3 MBD3L4 MBD3L5 MBOAT7 MCEMP1 MCOLN1 MED16 MED25 MED26 MED29 MEF2B MEGF8 MEIS3 MEX3D MFSD12 MIA MICOS13 MIDN MIER2 MISP MKNK2 MLLT1 MOB3A MPND MPV17L2 MRI1 MRPL34 MRPL4 MRPL54 MRPS12 MUC16 MVB12A MYADM MYBPC2 MYDGF MYH14 MYO1F MYO9B MYPOP MZF1 NACC1 NANOS2 NANOS3 NAPA NAPSA NAT14 NCAN NCCRP1 NCLN NCR1 NDUFA11 NDUFA13 NDUFA3 NDUFA7 NDUFB7 NDUFS7 NECTIN2 NFIC NFIX NFKBIB NFKBID NIBAN3 NKG7 NKPD1 NLRP11 NLRP12 NLRP13 NLRP2 NLRP4 NLRP5 NLRP7 NLRP8 NLRP9 NMRK2 NOP53 NOSIP NOTCH3 NOVA2 NPAS1 NPHS1 NR1H2 NR2C2AP NR2F6 NRTN NTF4 NTN5 NUCB1 NUDT19 NUMBL NUP62 NWD1 NXNL1 OAZ1 OCEL1 ODAD1 ODAD3 OLFM2 ONECUT3 OPA3 OR10H1 OR10H2 OR10H3 OR10H4 OR10H5 OR1I1 OR1M1 OR2Z1 OR4F17 OR7A10 OR7A17 OR7A5 OR7C1 OR7C2 OR7D2 OR7D4 OR7E24 OR7G1 OR7G2 OR7G3 OSCAR P2RY11 PAF1 PAFAH1B3 PAK4 PALM PALM3 PBX4 PCP2 PCSK4 PDCD2L PDCD5 PDE4A PDE4C PEAK3 PEG3 PEPD PET100 PEX11G PGLS PGLYRP1 PGLYRP2 PGPEP1 PHLDB3 PIAS4 PIH1D1 PIK3R2 PIN1 PIP5K1C PKN1 PLA2G4C PLAUR PLD3 PLEKHA4 PLEKHF1 PLEKHG2 PLEKHJ1 PLIN3 PLIN4 PLIN5 PLK5 PLPP2 PLPPR2 PLPPR3 PLVAP PNKP PNMA8A PNMA8B PNPLA6 PODNL1 POLD1 POLR1G POLR2E POLR2I POLRMT POP4 POU2F2 PPAN PPAN-P2RY11 PPFIA3 PPM1N PPP1R12C PPP1R13L PPP1R14A PPP1R15A PPP1R37 PPP2R1A PPP5C PPP6R1 PRAM1 PRDX2 PRKACA PRKCG PRKCSH PRKD2 PRMT1 PRODH2 PROSER3 PRPF31 PRR12 PRR19 PRR22 PRRG2 PRSS57 PRTN3 PRX PSENEN PSG1 PSG11 PSG2 PSG3 PSG4 PSG5 PSG6 PSG7 PSG8 PSG9 PSMC4 PSMD8 PSPN PTBP1 PTGER1 PTGIR PTH2 PTOV1 PTPRH PTPRS PVR QPCTL QTRT1 R3HDM4 RAB11B RAB3A RAB3D RAB4B RAB8A RABAC1 RAD23A RANBP3 RASAL3 RASGRP4 RASIP1 RAVER1 RAX2 RBM42 RCN3 RDH13 RDH8 REEP6 RELB RETN REX1BD REXO1 RFPL4A RFX1 RFX2 RFXANK RGL3 RGS9BP RHPN2 RINL RLN3 RNASEH2A RNF126 RPL13A RPL18 RPL18A RPL28 RPL36 RPS11 RPS15 RPS16 RPS19 RPS28 RPS5 RPS9 RPSA2 RRAS RSPH6A RTBDN RTN2 RUVBL2 RYR1 S1PR2 S1PR4 S1PR5 SACK1E SAE1 SAFB SAFB2 SAMD1 SAMD4B SARS2 SAXO5 SBK2 SBK3 SBNO2 SBSN SCAF1 SCAMP4 SCGB2B2 SCN1B SDHAF1 SELENOV SELENOW SEMA6B SERTAD1 SERTAD3 SF3A2 SGTA SH2D3A SH3GL1 SHANK1 SHC2 SHD SHFL SHISA7 SHKBP1 SIGLEC10 SIGLEC11 SIGLEC12 SIGLEC14 SIGLEC16 SIGLEC5 SIGLEC6 SIGLEC7 SIGLEC8 SIGLEC9 SIGLECL1 SIN3B SIPA1L3 SIRT2 SIRT6 SIX5 SLC17A7 SLC1A5 SLC1A6 SLC25A23 SLC25A41 SLC25A42 SLC27A1 SLC27A5 SLC35E1 SLC39A3 SLC44A2 SLC5A5 SLC6A16 SLC7A10 SLC7A9 SLC8A2 SMARCA4 SMG9 SMIM24 SMIM7 SNAPC2 SNRNP70 SNRPA SNRPD2 SPACA4 SPACA6 SPC24 SPHK2 SPIB SPINT2 SPMAP2 SPPL2B SPRED3 SPTBN4 SRRM5 SSBP4 SSC5D STAP2 STK11 STRN4 STX10 STXBP2 SUGP1 SUGP2 SULT2A1 SULT2B1 SUPT5H SWSAP1 SYCE2 SYCN SYDE1 SYMPK SYNE4 SYNGR4 SYT3 SYT5 TARM1 TBC1D17 TBCB TBXA2R TCF3 TDRD12 TEAD2 TECR TEKTIP1 TEKTL1 TEX101 TFPT TGFB1 THAP8 THOP1 TICAM1 TIMM13 TIMM29 TIMM44 TIMM50 TINCR TIPE1 TJP3 TLE2 TLE5 TLE6 TM6SF2 TMC4 TMED1 TMEM143 TMEM145 TMEM147 TMEM150B TMEM160 TMEM161A TMEM190 TMEM205 TMEM221 TMEM238 TMEM259 TMEM38A TMEM59L TMEM86B TMEM91 TMIGD2 TMPRSS9 TNFSF14 TNFSF9 TNNI3 TNNT1 TNPO2 TOMM40 TPGS1 TPM4 TPRX1 TRAPPC5 TRAPPC6A TRIM28 TRIP10 TRIR TRMT1 TRPM4 TSEN34 TSHZ3 TSKS TSLIG3C TSPAN16 TSSK6 TTC9B TTYH1 TUBB4A TULP2 TYK2 TYROBP U2AF1L4 U2AF2 UBA2 UBA52 UBE2M UBE2S UBL5 UBXN6 UHRF1 UNC13A UPF1 UPK1A UQCR11 UQCRFS1 URI1 USE1 USF2 USHBP1 USP29 VASP VAV1 VMAC VN1R1 VN1R2 VN1R4 VRK3 VSIG10L VSTM1 VSTM2B WDR18 WDR62 WDR83 WDR83OS WDR87 WDR88 WIZ WTIP XAB2 XRCC1 YIF1B YIPF2 YJEFN3 YJU2 YJU2B ZBTB32 ZBTB45 ZBTB7A ZC3H4 ZFP14 ZFP28 ZFP30 ZFP36 ZFP82 ZFR2 ZGLP1 ZIK1 ZIM2 ZIM3 ZNF100 ZNF101 ZNF112 ZNF114 ZNF121 ZNF132 ZNF134 ZNF135 ZNF136 ZNF14 ZNF146 ZNF154 ZNF155 ZNF160 ZNF17 ZNF175 ZNF177 ZNF180 ZNF181 ZNF20 ZNF208 ZNF211 ZNF221 ZNF222 ZNF223 ZNF224 ZNF225 ZNF226 ZNF227 ZNF229 ZNF230 ZNF233 ZNF234 ZNF235 ZNF253 ZNF254 ZNF256 ZNF257 ZNF260 ZNF264 ZNF266 ZNF274 ZNF28 ZNF283 ZNF284 ZNF285 ZNF296 ZNF30 ZNF302 ZNF304 ZNF317 ZNF320 ZNF324 ZNF324B ZNF329 ZNF331 ZNF333 ZNF345 ZNF347 ZNF350 ZNF358 ZNF382 ZNF383 ZNF404 ZNF414 ZNF415 ZNF416 ZNF417 ZNF418 ZNF419 ZNF420 ZNF426 ZNF428 ZNF429 ZNF43 ZNF430 ZNF431 ZNF432 ZNF433 ZNF439 ZNF44 ZNF440 ZNF441 ZNF442 ZNF443 ZNF444 ZNF446 ZNF45 ZNF460 ZNF461 ZNF468 ZNF470 ZNF471 ZNF473 ZNF480 ZNF486 ZNF490 ZNF491 ZNF492 ZNF493 ZNF497 ZNF506 ZNF507 ZNF524 ZNF525 ZNF526 ZNF527 ZNF528 ZNF529 ZNF530 ZNF534 ZNF536 ZNF540 ZNF541 ZNF543 ZNF544 ZNF546 ZNF547 ZNF548 ZNF549 ZNF550 ZNF551 ZNF552 ZNF554 ZNF555 ZNF556 ZNF557 ZNF558 ZNF559 ZNF559-ZNF177 ZNF560 ZNF561 ZNF562 ZNF563 ZNF564 ZNF565 ZNF566 ZNF567 ZNF568 ZNF569 ZNF57 ZNF570 ZNF571 ZNF573 ZNF574 ZNF575 ZNF576 ZNF577 ZNF578 ZNF579 ZNF580 ZNF581 ZNF582 ZNF583 ZNF584 ZNF585A ZNF585B ZNF586 ZNF587 ZNF587B ZNF599 ZNF600 ZNF606 ZNF607 ZNF610 ZNF611 ZNF613 ZNF614 ZNF615 ZNF616 ZNF625 ZNF626 ZNF627 ZNF628 ZNF649 ZNF653 ZNF665 ZNF667 ZNF671 ZNF675 ZNF676 ZNF677 ZNF681 ZNF682 ZNF69 ZNF699 ZNF700 ZNF701 ZNF708 ZNF709 ZNF71 ZNF714 ZNF724 ZNF726 ZNF729 ZNF737 ZNF738 ZNF749 ZNF761 ZNF763 ZNF765 ZNF766 ZNF77 ZNF772 ZNF773 ZNF776 ZNF780A ZNF780B ZNF784 ZNF787 ZNF790 ZNF791 ZNF792 ZNF793 ZNF799 ZNF8 ZNF805 ZNF808 ZNF813 ZNF814 ZNF816 ZNF816-ZNF321P ZNF823 ZNF829 ZNF83 ZNF835 ZNF836 ZNF837 ZNF841 ZNF844 ZNF845 ZNF846 ZNF85 ZNF850 ZNF865 ZNF875 ZNF878 ZNF880 ZNF90 ZNF91 ZNF93 ZNF98 ZNF99 ZNRF4 ZSCAN1 ZSCAN18 ZSCAN22 ZSCAN4 ZSCAN5A ZSCAN5B ZSWIM4

Column: thnov09p6856s2.xlsx-Table_S11-Unnamed_59
Caption: Supplementary tables  Click here for additional data file
Genes (518): AAR2 ABHD12 ABHD16B ACOT8 ACSS1 ACSS2 ACTL10 ACTR5 ADA ADAM33 ADIG ADISSP ADNP ADRA1D ADRM1 AHCY ANGPT4 ANKEF1 AP5S1 APCDD1L APMAP ARFGAP1 ARFGEF2 ARFRP1 ARHGAP40 ASIP ASXL1 ATP5F1E ATP9A ATRN AURKA AVP B4GALT5 BANF2 BCAS1 BCAS4 BCL2L1 BFSP1 BHLHE23 BIRC7 BLCAP BMP2 BMP7 BPI BPIFA1 BPIFA2 BPIFA3 BPIFB1 BPIFB2 BPIFB3 BPIFB4 BPIFB6 BTBD3 C20orf141 C20orf144 C20orf173 C20orf202 C20orf203 C20orf204 C20orf96 CABLES2 CASS4 CBFA2T2 CBLN4 CCM2L CCN5 CD40 CD93 CDC25B CDH22 CDH26 CDH4 CDK5RAP1 CDS2 CEBPB CENPB CEP250 CFAP61 CHD6 CHGB CHMP4B CHRNA4 CIMIP1 CNBD2 COL20A1 COL9A3 COMMD7 COX4I2 CPNE1 CPXM1 CRLS1 CRNKL1 CSE1L CSNK2A1 CST1 CST11 CST2 CST3 CST4 CST5 CST7 CST8 CST9 CST9L CSTF1 CSTL1 CTCFL CTNNBL1 CTSA CTSZ CYP24A1 DBNDD2 DDRGK1 DDX27 DEFB115 DEFB116 DEFB118 DEFB119 DEFB121 DEFB123 DEFB124 DEFB125 DEFB126 DEFB127 DEFB128 DEFB129 DEFB132 DHX35 DIDO1 DLGAP4 DNAAF9 DNAJC5 DNMT3B DNTTIP1 DOK5 DPM1 DSN1 DSTN DTD1 DUSP15 DYNLRB1 DZANK1 E2F1 EBF4 EDEM2 EDN3 EEF1A2 EIF2S2 EIF6 ELMO2 EMILIN3 ENTPD6 EPB41L1 EPPIN EPPIN-WFDC6 ERGIC3 ESF1 EYA2 FAM110A FAM209A FAM209B FAM217B FASTKD5 FERMT1 FITM2 FKBP1A FLRT3 FNDC11 FOXA2 FOXS1 GATA5 GCNT7 GDAP1L1 GDF5 GFRA4 GGT7 GGTLC1 GHRH GID8 GINS1 GMEB2 GNAS GNRH2 GPCPD1 GSS GTSF1L GZF1 HAO1 HCK HELZ2 HM13 HNF4A HRH3 HSPA12B ID1 IDH3B IFT52 INSM1 ISM1 ITCH ITPA JAG1 JPH2 KCNB1 KCNG1 KCNK15 KCNQ2 KCNS1 KIAA1755 KIF16B KIF3B KIZ L3MBTL1 LAMA5 LAMP5 LBP LIME1 LKAAEAR1 LPIN3 LRRN4 LSM14B MACROD2 MAFB MANBAL MAP1LC3A MAPRE1 MATN4 MAVS MC3R MCM8 MCTS2 MGME1 MIMS2 MKKS MMP24 MMP9 MOCS3 MRGBP MROH8 MRPS26 MTCL2 MTG2 MYBL2 MYH7B MYL9 MYLK2 MYT1 NAA20 NANP NAPB NCOA3 NCOA5 NCOA6 NDRG3 NDUFAF5 NECAB3 NELFCD NEURL2 NFATC2 NFS1 NINL NKAIN4 NKX2-2 NKX2-4 NNAT NOL4L NOP56 NPBWR2 NPEPL1 NRSN2 NSFL1C NTSR1 NXT1 OCSTAMP OGFR OPRL1 OSBPL2 OSER1 OTOR OVOL2 OXT PABPC1L PAK5 PANK2 PARD6B PAX1 PCED1A PCIF1 PCK1 PCMTD2 PCNA PCSK2 PDRG1 PDYN PEDS1 PEDS1-UBE2V1 PET117 PFDN4 PHACTR3 PHF20 PI3 PIGT PIGU PKIG PLAGL2 PLCB1 PLCB4 PLCG1 PLTP PMEPA1 POFUT1 POLR3F PPDPF PPP1R16B PPP1R3D PRELID3B PREX1 PRND PRNP PROCR PROKR2 PRPF6 PSMA7 PSMF1 PTGIS PTK6 PTPN1 PTPRA PTPRT PXMP4 PYGB R3HDML RAB22A RAB5IF RAD21L1 RAE1 RALGAPA2 RALGAPB RALY RASSF2 RBBP8NL RBBP9 RBCK1 RBL1 RBM12 RBM38 RBM39 RBPJL REM1 RGS19 RIMS4 RIN2 RIPOR3 RNF114 RNF24 ROMO1 RPN2 RPRD1B RPS21 RRBP1 RSPO4 RTEL1 RTF2 SACK1C SACK1D SALL4 SAMD10 SAMHD1 SCAND1 SCP2D1 SCRT2 SDC4 SDCBP2 SEC23B SEL1L2 SEMG1 SEMG2 SERINC3 SGK2 SHLD1 SIGLEC1 SIRPA SIRPB1 SIRPB2 SIRPD SIRPG SLA2 SLC12A5 SLC13A3 SLC17A9 SLC23A2 SLC24A3 SLC2A10 SLC2A4RG SLC32A1 SLC35H1 SLC4A11 SLC52A3 SLC9A8 SLCO4A1 SLPI SLX4IP SMIM26 SMOX SNAI1 SNAP25 SNPH SNRPB SNRPB2 SNTA1 SNX21 SNX5 SOX12 SOX18 SPAG4 SPATA2 SPATA25 SPEF1 SPINT3 SPINT4 SPO11 SPTLC3 SRC SRMS SRSF6 SRXN1 SS18L1 SSTR4 STAU1 STK35 STK4 STMN3 STX16 SULF2 SUN5 SYCP2 SYNDIG1 SYS1 TAF4 TASP1 TBC1D20 TCEA2 TCF15 TCFL5 TFAP2C TGIF2 TGM2 TGM3 TGM6 THBD TLDC2 TM9SF4 TMC2 TMEM230 TMEM239 TMEM74B TMX4 TNFRSF6B TNNC2 TOMM34 TOP1 TOX2 TP53INP2 TP53RK TP53TG5 TPD52L2 TPX2 TRIB3 TRMT6 TRPC4AP TSHZ2 TTI1 TTLL9 TTPAL TUBB1 UBE2C UBE2V1 UBOX5 UCKL1 UQCC1 VAPB VPS16 VSTM2L VSX1 WFDC10A WFDC10B WFDC11 WFDC12 WFDC13 WFDC2 WFDC3 WFDC5 WFDC6 WFDC8 WFDC9 XKR7 XRN2 YTHDF1 YWHAB ZBP1 ZBTB46 ZCCHC3 ZFP64 ZGPAT ZHX3 ZMYND8 ZNF133 ZNF217 ZNF334 ZNF335 ZNF337 ZNF341 ZNF343 ZNF512B ZNF831 ZNFX1 ZSWIM1 ZSWIM3

Column: thnov09p6856s2.xlsx-Table_S13-Unnamed_4
Caption: Supplementary tables  Click here for additional data file
Genes (7): FIZ1 ZNF524 ZNF579 ZNF580 ZNF581 ZNF784 ZNF865

Column: thnov09p6856s2.xlsx-Table_S13-Unnamed_21
Caption: Supplementary tables  Click here for additional data file
Genes (7): HOXB1 HOXB2 HOXB3 HOXB4 HOXB5 HOXB6 SKAP1

Column: thnov09p6856s2.xlsx-Table_S13-Unnamed_39
Caption: Supplementary tables  Click here for additional data file
Genes (33): ANO9 AP2A2 B4GALNT4 CD151 CDHR5 CEND1 CHID1 CRACR2B DEAF1 DRD4 EPS8L2 GATD1 HRAS IFITM3 IRF7 LMNTD2 LRRC56 MUC6 PHRF1 PIDD1 PKP3 PNPLA2 POLR2L PTDSS2 RASSF7 RNH1 RPLP2 SCT SIGIRR SLC25A22 TALDO1 TMEM80 TSPAN4

Column: thnov09p6856s2.xlsx-Table_S13-Unnamed_45
Caption: Supplementary tables  Click here for additional data file
Genes (11): CHLSN COX19 CYP2W1 GPER1 GPR146 INTS1 MAFK MICALL2 TMEM184A UNCX ZFAND2A

Column: thnov09p6856s2.xlsx-Table_S13-Unnamed_47
Caption: Supplementary tables  Click here for additional data file
Genes (5): ARID3A CNN2 GRIN3B TMEM259 WDR18

Column: thnov09p6856s2.xlsx-Table_S13-Unnamed_61
Caption: Supplementary tables  Click here for additional data file
Genes (5): AMBRA1 CHRM4 CREB3L1 DGKZ MDK

Column: thnov09p6856s2.xlsx-Table_S13-Unnamed_77
Caption: Supplementary tables  Click here for additional data file
Genes (12): BRF1 BTBD6 CRIP1 CRIP2 GPR132 JAG2 MTA1 NUDT14 PACS2 TEDC1 TEX22 TMEM121

Column: thnov09p6856s2.xlsx-Table_S13-Unnamed_80
Caption: Supplementary tables  Click here for additional data file
Genes (17): CCDC166 CYC1 EPPK1 EXOSC4 GPAA1 GRINA MAPK15 NRBP2 OPLAH PARP10 PLEC PUF60 SACK1H SCRIB SPATC1 ZNF623 ZNF707

Column: thnov09p6856s2.xlsx-Table_S13-Unnamed_81
Caption: Supplementary tables  Click here for additional data file
Genes (15): PCDHA1 PCDHA10 PCDHA11 PCDHA12 PCDHA13 PCDHA2 PCDHA3 PCDHA4 PCDHA5 PCDHA6 PCDHA7 PCDHA8 PCDHA9 PCDHAC1 ZMAT2

Column: thnov09p6856s2.xlsx-Table_S13-Unnamed_82
Caption: Supplementary tables  Click here for additional data file
Genes (6): CD248 CNIH2 KLC2 RAB1B TMEM151A YIF1A

Column: thnov09p6856s2.xlsx-Table_S13-Unnamed_93
Caption: Supplementary tables  Click here for additional data file
Genes (5): DGKQ FGFRL1 IDUA SLC26A1 TMEM175

Column: thnov09p6856s2.xlsx-Table_S13-Unnamed_101
Caption: Supplementary tables  Click here for additional data file
Genes (5): ARF3 DDN PRKAG1 WNT1 WNT10B

Column: thnov09p6856s2.xlsx-Table_S13-Unnamed_103
Caption: Supplementary tables  Click here for additional data file
Genes (28): ADCK5 ARHGAP39 BOP1 C8orf82 CATSPERQ CPSF1 DGAT1 FBXL6 FOXH1 GPT HGH1 HSF1 KIFC2 LRRC14 LRRC24 MAF1 MROH1 PPP1R16A RECQL4 SCRT1 SCX SLC33A2 SLC39A4 SLC52A2 TONSL VPS28 WDR97 ZFTRAF1

Column: thnov09p6856s2.xlsx-Table_S13-Unnamed_106
Caption: Supplementary tables  Click here for additional data file
Genes (7): ACTB FBXL18 FSCN1 RNF216 SLC29A4 TNRC18 WIPI2

Column: thnov09p6856s2.xlsx-Table_S13-Unnamed_113
Caption: Supplementary tables  Click here for additional data file
Genes (7): BRICD5 CASKIN1 DNASE1L2 E4F1 MLST8 PGP TRAF7

Column: thnov09p6856s2.xlsx-Table_S13-Unnamed_116
Caption: Supplementary tables  Click here for additional data file
Genes (5): ARMC5 COX6A2 ITGAD TGFB1I1 ZNF843

Column: thnov09p6856s2.xlsx-Table_S13-Unnamed_117
Caption: Supplementary tables  Click here for additional data file
Genes (5): RBBP4 SYNC TSLIG1 ZBTB8A ZBTB8B

Column: thnov09p6856s2.xlsx-Table_S13-Unnamed_118
Caption: Supplementary tables  Click here for additional data file
Genes (5): AGFG2 NYAP1 PPP1R35 SPACDR TSC22D4

Column: thnov09p6856s2.xlsx-Table_S13-Unnamed_125
Caption: Supplementary tables  Click here for additional data file
Genes (5): CARS1 MRGPRE MRGPRG OSBPL5 ZNF195

Column: thnov09p6856s2.xlsx-Table_S13-Unnamed_132
Caption: Supplementary tables  Click here for additional data file
Genes (16): EEF1D GFUS GLI4 GPIHBP1 GSDMD LY6H MAFA MROH6 NAPRT PYCR3 RHPN1 TIGD5 TOP1MT ZC3H3 ZFP41 ZNF696

Column: thnov09p6856s2.xlsx-Table_S13-Unnamed_143
Caption: Supplementary tables  Click here for additional data file
Genes (11): ARF1 C1orf35 GJC2 GUK1 IBA57 MRPL55 OBSCN PRSS38 SNAP47 WNT3A WNT9A

Column: thnov09p6856s2.xlsx-Table_S13-Unnamed_165
Caption: Supplementary tables  Click here for additional data file
Genes (63): ACKR3 AGAP1 AGXT ANKMY1 ANO7 AQP12A AQP12B ARL4C ASB1 ASB18 ATG4B BOK CAPN10 COL6A3 COPS8 COPS9 D2HGDH DRC11 DTYMK DUSP28 ESPNL FARP2 GAL3ST2 GBX2 GPC1 GPR35 HDAC4 HDLBP HES6 HJURP IFT54 ILKAP ING5 KIF1A KLHL30 LRRFIP1 MAB21L4 MLPH MTERF4 NDUFA10 NEU4 OR6B2 OR6B3 OTOS PASK PDCD1 PER2 PPP1R7 PRLH PRR21 RAB17 RAMP1 RBM44 RNPEPL1 SCLY SH3BP4 SNED1 SPP2 STK25 THAP4 TRPM8 TWIST2 UBE2F

Column: thnov09p6856s2.xlsx-Table_S13-Unnamed_171
Caption: Supplementary tables  Click here for additional data file
Genes (10): ASIC4 CHPF DES GMPPA INHA OBSL1 SLC4A3 SPEG STK11IP TMEM198

Column: thnov09p6856s2.xlsx-Table_S13-Unnamed_174
Caption: Supplementary tables  Click here for additional data file
Genes (8): ABCF2 AGAP3 ASB10 CDK5 FASTK GBX1 SLC4A2 TMUB1

Column: thnov09p6856s2.xlsx-Table_S13-Unnamed_177
Caption: Supplementary tables  Click here for additional data file
Genes (6): ADA CCN5 KCNK15 PKIG RIMS4 SERINC3

Column: thnov09p6856s2.xlsx-Table_S13-Unnamed_181
Caption: Supplementary tables  Click here for additional data file
Genes (12): EVX1 HOXA1 HOXA10 HOXA11 HOXA13 HOXA2 HOXA3 HOXA4 HOXA5 HOXA6 HOXA7 HOXA9

Column: thnov09p6856s2.xlsx-Table_S13-Unnamed_183
Caption: Supplementary tables  Click here for additional data file
Genes (6): ABCB9 ARL6IP4 HIP1R OGFOD2 PITPNM2 VPS37B
